Paper: PMC7579885
Gene lists read by software from the paper's tables and supplementary files (Rummagene). Names were converted to human gene symbols, whatever the organism studied; row order is not kept.

Column: 12936_2020_3447_MOESM3_ESM.xlsx-DMF_TNF_vs_TNF-Unnamed_1
Caption: to TNF treatment and compared to TNF treatment alone, which resulted in dysregulation of **3**  Additional file 3. Differentially expressed transcripts in DMF pretreated TNF treated HBMVEC compared to TNF treatment. HBMVEC were preincubated with DMF (50 μM) for 1 h prior to the addition of TNF incubation (10 ng/ml) or TNF incubation alone for 6 h. Total RNA was extracted, reverse-transcribed, amplified and hybridized to a microarray. Gene expression profiles were generated using a robust multi-array average algorithm followed by quantile normalization and batch correction. Data represents three independent experiments, each done in triplicate. 348 transcripts were significantly differentially abundant between experimental groups using a Student’s t test and FDR (fold change > 2, FDR ≤ 0.01, p < 0.005)
Genes (331): A4GALT CLDN14 PARP12 GK PML NINJ1 E2F8 GPRC5B CITED4 ZNF438 HMOX1 GCA CD83 CCRL2 ITPRID2 ALCAM LRRC8A DEPDC1 XAF1 CFB SAMD9L PHTF2 LGALS9 UBD DUSP4 SELE IFIT3 UBE2L6 APOBEC3G TXNIP HTR1B USP54 RGCC SPNS2 TIPARP LAMP3 MMP10 BHLHE40 CARD8 IKBKE IRF1 NALCN ARMCX2 CXCL11 MAP1A BTN3A2 TMEM120A NBN CD38 STXBP5 LYPD6 SULT1C4 PDE3A SLC30A1 PDCD1LG2 IL3RA CLDN1 COL5A2 ANKRD44 CARD16 ATP11A CD47 RIGI SLC11A2 CBLB SCN8A PLSCR4 AHR NIBAN1 IL18BP IL6 FAM111B DTX3L LTB ANKRD36 SAMD9 METRNL TACSTD2 S100A3 EGR1 GBP3 TNFAIP6 CDH11 CPEB4 LRIG3 SMAGP STX3 TLR3 MX1 CX3CL1 C11orf96 NFE2L3 TRANK1 PARP9 NREP CLEC2D H2BC12 OAS1 TRAFD1 TCIM H2AC11 ANKRD28 SQOR ZNF462 BTN3A3 YPEL2 PLEKHG1 FILIP1L PSMB10 ZDHHC18 MCTP1 ITPKB TNFAIP3 SLC7A2 AKAP12 IL7R GBP4 INPP1 ICOSLG PLLP CSF1 SHFL RFLNA CD69 SLFN11 TMT1A MTMR10 IFIT5 OAS2 POSTN HOXA4 TNFSF10 CREM GPAT3 MGP PMP22 TRIM38 HTR2B TNIP1 CA8 B3GNT5 CRISPLD1 CXCL2 GIMAP7 ADAMTSL1 TBC1D8 RSPO3 ATOSB DUSP1 PMCH SMPD2 VCAM1 PIK3C2B HSP90B1 PLAU LRP8 CMTM7 CAMK2N1 ABCG1 GIMAP4 ARHGAP21 GSR RASD1 IFI44L MAML2 TLE4 CLEC1A TSPAN15 IFIH1 HERPUD1 CLEC2B TMEM200A SNAI1 CASP10 CXCR4 KLHL21 CXCL1 TSLP CSGALNACT2 CTHRC1 INHBA UBE2S APOL2 RARRES1 KITLG SASH1 SELENOM JAM2 ADAMTS4 PTGR1 CAAP1 CDC42EP2 TAP1 EPSTI1 NCOA7 ZFP36 H3C11 FSTL3 ART4 PSMB9 SRXN1 IFIT1 MSMO1 HDX CCL20 ICAM1 CXCL6 IL1R1 FGF16 BCL2L11 PDZD2 C5orf15 CXCL5 TRIB3 SRC CMTM8 CD40 KIAA0040 OTUB2 COL4A1 IL15 LACC1 PAPPA CASP8 BTN2A2 APOL3 ACKR3 ALDH1A1 FKBP4 BACH1 CSF3 SGPP2 APOL1 RASSF3 USP12 ANKRD1 ZFPM2 BCL2A1 BTN3A1 ZC3H7B EFNA1 PATZ1 MAP3K8 TNFAIP8 COL8A1 TNFAIP2 CSF2RB DUSP5 PRRX1 SLC2A6 NID2 H1-5 OSGIN1 TRIM14 SOD2 BMP4 ST3GAL6 TRIM22 ZSWIM6 NEDD4L IL18R1 GPX8 GOLPH3L H2BC14 PARP14 ZNF608 ADA C1QTNF6 CXCL3 MAP3K5 OGFRL1 CTSS GDF15 SLC7A5 MAFK SP110 GBP1 TNFRSF9 ACKR4 SLC16A6 EXTL2 HINT3 GBP2 FAM107A CABLES1 PSTPIP2 GRPEL2 KLRG1 GCLM GCH1 ITGA2 TBC1D7 MSC ARID5B USP18 GABBR2 ST6GAL1 GIMAP8 BNC2 ZSCAN31 RDH10 C1QTNF1 PGF NLRP3 KDM6B TNFRSF11B PDE4D PDE5A CALHM5 HBEGF PHF21A CXCL10 CCN2 PLA2G4C RIPK2 SLFN12 HELLS TRIB1 EDN1 PLSCR1 FILIP1 LIPG NPC1 C6orf58 NNMT IFI44 IL1B STC1 CTSK CASP1 FAM110A

Column: 12936_2020_3447_MOESM1_ESM.xlsx-TNF_vs_Media-Unnamed_1
Caption: media alone (control) segregated by experimental group in a Principal Component Analysis (PCA) (Fig. **1**)  Additional file 1. Differentially expressed transcripts in TNF treated HBMVEC compared to media treatment. HBMVEC were incubated with TNF (10 ng/ml) or media alone for 6 h. Total RNA was extracted, reverse-transcribed, amplified and hybridized to a microarray. Gene expression profiles were generated using a robust multi-array average algorithm followed by quantile normalization and batch correction. Data represents three independent experiments, each done in triplicate. 514 transcripts were significantly differentially abundant between experimental groups using a Student’s t test and FDR (fold change > 2, FDR ≤ 0.01, p < 0.005)
Genes (489): LAMP3 SMAD7 KNL1 NUAK1 EFNA1 CNKSR3 IRF2 MAP2K3 MX1 C6orf58 ATF3 TRIM59 BRD8 UGCG SHB ZC3H12C TANK TRIM47 IRAK2 ZGRF1 ZNF385D SLC12A2 RTTN GOLPH3L IL7R SMAD1 IKBKE BCL2L11 ETS2 IL1A HES1 GPRC5B OPTN DNMT3B ZNF85 CTHRC1 ARHGEF39 C11orf68 TNIP1 IFNGR1 MTFR2 RHOBTB3 TMEM217 CDC25C SLC39A14 CFB CENPA CXCL6 TNFRSF11B CXCL3 NCAPG FAXDC2 TIFA MAP3K8 MIS18BP1 RNF24 NCKAP5 MGME1 LRIG3 TACC3 CREB3 CIP2A CCNF RGS3 SORBS2 YPEL2 KYNU FMNL3 JAG1 ADAMTS9 HTR1B C18orf54 GCH1 CSF2RB APOL2 CD200 AFF3 FOSL1 HIVEP1 PLK1 RIGI MAFF CDCA8 SLC31A2 CKS2 B4GALT5 TNFAIP3 CX3CL1 ZMYM1 DRAM1 CCDC77 BMX XAF1 IFNGR2 G2E3 ARHGAP19 CLDN1 NFATC2 SHE PRKCE VCAM1 FASTKD1 PTX3 NINJ1 LYPD6 IL32 UBE2T FICD HAUS6 SLC41A2 PFKFB3 SLC12A7 GAS2L3 NUF2 CLIP2 PANX1 ZNFX1 TRIM37 NFKB2 NLGN4Y ZNF850 SPDL1 HEY2 ELMOD1 NEIL3 NFKB1 GNAI1 LRIG1 RUNX1T1 ARHGEF26 C2CD4B CBR3 SGO2 POLQ CD69 WNT5A BORA KIF2C GCKR RARRES1 APOL3 OBI1 PDZD2 CABLES1 SLC30A7 SDC4 NFKBIA SAMD14 TNFAIP8 UBD STX11 SNCAIP LIN54 CPAP PRC1 DEPDC1 DEPP1 DACH1 ARHGAP20 SOX18 ID2 SASS6 SLC15A4 TNFAIP6 ABCG1 EGR1 TRIM2 RUMY2 HROB NUAK2 IL15 F3 RND1 BRCA2 MPZL2 TNIP3 CENPE DTX3L PDE5A CASP7 CDH11 CEP128 ORC6 KSR2 PIK3CG ATF7IP BUB1B MMP10 TMEM200A KIFC1 MBOAT1 NOCT EFNB1 CAPRIN2 FAM117B XRCC2 DSE CSF1 TCIM PALMD KIF18B EPSTI1 KIF22 SGO1 DIXDC1 NFE2L3 PARP14 TMEM171 STIL COL4A1 ELK3 PHACTR2 TNFSF18 SMAD9 KANK1 CXCL2 GBP3 NLRP3 BUB1 TNFAIP2 OTUD4 LMO7 TMEM120A UBE2C ZBTB2 RHOBTB2 GPSM2 MTCL2 TRAIP PLAU BRIP1 KLRG1 ERN1 LONRF3 SAMD4A RFLNA IL6 CWF19L2 E2F8 TNFRSF10B TPX2 SACK1D TNFSF10 CA8 NCR3LG1 CDCA3 EHD1 TSLP SPNS2 RUMY4 COL27A1 BIRC3 LIN9 STK17B ARHGAP11B ID1 CKAP2L NCAPH BLM CDC20 TNFRSF9 TNFSF15 PPFIBP2 HASPIN CTSS SELENOM HMMR CXCL8 CCDC14 LTB PLD1 YPEL3 AURKB ST8SIA4 ZHX2 ST6GAL1 A4GALT S100A3 CLEC2B SOD2 SPAG5 CENPF CXCL10 COL8A1 SAMD9L ICOSLG CCL20 ACKR3 NRIP1 PLK4 SEMA3A ARHGAP18 RPS6KA5 PMAIP1 TTC29 IFI44L PIK3C2B CDCA2 NOX4 ITGB8 ARHGAP22 MKI67 ALX1 ETV1 KNSTRN COLGALT1 MAP3K1 RCAN1 ISG20 AURKA MANF HERPUD1 CEP44 HINT3 CALCRL SLC2A6 WTAP CDC42EP3 CITED4 TMT1A SQSTM1 DDIT4 ARRB1 STAT6 IFIH1 LYN ANKRD28 CCL2 RAPGEF5 NKX3-1 FIGN IL1B MELK USP53 SPC25 SGPP2 ARID5B IRF1 SLC7A2 RUMY1 PBK TNFAIP1 GEN1 TROAP PHIP TRIB3 PAPPA NR4A3 C1QTNF1 CD83 GINS1 CENPL SHCBP1 OSGIN2 G0S2 NEDD4L PKP4 CD47 CDC45 IMMP1L SLC39A6 SKA1 KIF4A REEP4 RBL1 FRMD6 ASPM NEK2 CCNB1 DNAJB9 CDK1 NFKBIE KIF20B CXCL11 BHLHE40 PLA2G4C CXCL5 FAT4 TTK PSTPIP2 STARD10 PLSCR4 CLEC1A PRICKLE1 DBF4 RIPK2 NUSAP1 CSF3 RNF26 GTSE1 IL3RA CCNB2 JUNB ST3GAL6 PRRX1 KIF14 CCNA2 KPNA2 IFIT1 SERPINB2 RSPO3 FAT1 CLEC2D INCENP SKA3 LMNB1 CKAP2 ZBTB21 FLRT3 CXCR4 GRINA CYLD CHAC1 BCL2A1 CCNJL ALG10 BCL6B ZC3HAV1 CMTM8 MAD2L1 CAB39 KIF23 SSH2 SLFN11 SQOR UBTF DEPDC1B ZC3H7B ICAM1 RACGAP1 MSC KIF15 HLA-B RNF145 F2RL1 IL18R1 NDC80 TRAF1 PDE3A P2RX4 HJURP NCOA7 DNAJB4 ZNF71 ATOH8 CENPI RFC3 C2CD4A RAD18 LYL1 POC5 SLC50A1 GFPT2 FSTL3 TMC7 NIBAN1 TAF4B SELE HMGB2 CSF2 TGFB3 C5orf34 SNAI2 TOP2A PRKD1 MTBP HIVEP2 KIF11 TAP1 KIF18A LAMC2 ETS1 C4orf46 DTL SMAD6 IFIT3 CLDN5 CTSK SUSD6 WEE1 RNF8 MGLL ABR RUMY3 ACER2 RASSF2 SLC40A1 MBP RELB

Column: 12936_2020_3447_MOESM4_ESM.xlsx-DMF_VS_TNF-Unnamed_4
Caption: p < 0.01, Z score at least 2 SD above the mean, Additional file **4**  Additional file 4. Differentially expressed pathways in DMF pretreated TNF treated HBMVEC compared to TNF treatment. HBMVEC were preincubated with DMF (50 μM) for 1 h prior to the addition of TNF incubation (10 ng/ml) or TNF incubation alone for 6 h. Total RNA was extracted, reverse-transcribed, amplified and hybridized to a microarray. Gene expression profiles were generated using a robust multi-array average algorithm followed by quantile normalization and batch correction. Data represents three independent experiments, each done in triplicate. 76 Ingenuity Canonical Pathways were significantly differentially expressed with p value calculated by a right tailed Fisher’s exact test. (p < 0.01, Z score at least 2 SD above the mean)
Genes (21): TGFB3 FGFR1 TNFSF15 NFKB2 ADORA2B GNAQ ARHGEF15 JUN ACP6 ITGA2 PLCB1 PLK3 ITPR2 CSNK1E HBEGF EGFR SQSTM1 NFKB1 FGF5 IRF1 RRAS2

Column: 12936_2020_3447_MOESM4_ESM.xlsx-DMF_VS_TNF-Unnamed_5
Genes (31): EGFR SRC NEK7 OAS1 JUN HBEGF CXCR4 PRKCD ATP2A2 ARHGEF15 AKT1 ACP6 CDC42BPA LPAR1 IKBKG UBE2S LIMK1 CDC7 CSNK1E MRAS ITPR2 MTMR9 TGFB3 ADORA2A MAP4K4 IL1B MAP3K5 FGFR1 PIK3R3 EIF2AK2 DLG1

Column: 12936_2020_3447_MOESM4_ESM.xlsx-DMF_VS_TNF-Unnamed_6
Genes (30): PIK3R3 IL1B NFKB1 TNFRSF1B GNAQ SRC FTL FGFR1 MTMR9 SLK VEGFA INPP5D IRF9 LPAR1 AKT1 DLG5 MYH10 ITPR2 MRAS RAF1 RRAS2 ROCK1 MTMR7 ITSN1 HBEGF PARP9 MAP4K4 IFNGR1 CASP10 ARHGEF15

Column: 12936_2020_3447_MOESM4_ESM.xlsx-DMF_VS_TNF-Unnamed_7
Genes (33): INPP5F CXCR4 SRC MYD88 ADCY3 GAB1 CHUK RRAS2 NR4A1 MYL9 PGF IL1B ABCC4 PPP2R5A IFNAR2 EGFR MRAS ATF1 TNFRSF1B PIK3CD MTMR7 PIK3R3 TNKS SMPD2 RAF1 SOCS3 CD44 ABCA1 ITGA2 NFKB1 VEGFA MAP3K5 AKT1

Column: 12936_2020_3447_MOESM4_ESM.xlsx-DMF_VS_TNF-Unnamed_8
Genes (38): DOT1L GAB1 MAP3K5 SRC PGF RAF1 MYD88 PPP2CB RAPGEF4 HRH1 ATP2A2 CASP1 AKT1 RPS6KA3 IFIT3 NQO1 ARHGEF12 VEGFA GABRE EDNRB LIMK1 ITPKB TIPARP ARPC5L SOCS3 PIK3R3 MRAS RICTOR INPP1 EGR1 CSNK2A2 NFKB1 ITGA2 PPP3CA TEAD4 ABCG1 RRAS2 PIK3R1

Column: 12936_2020_3447_MOESM4_ESM.xlsx-DMF_VS_TNF-Unnamed_9
Genes (43): ATF1 TP53 NRP2 LIMK1 VEGFA IFI6 PLD1 SPHK1 GUCY1A1 FDFT1 TGFB2 RAF1 PPFIA1 PPP3CA CDK5 ARHGEF12 ITSN1 NQO2 RND3 RRAS2 RPS6KA3 IL6 IKBKG NLRP3 PIK3R4 PRKCA MAP3K5 ROCK1 AKT1 BACE1 GAB1 INPPL1 ARPC5L INPP1 MRAS PIK3R1 ITGA2 SOCS3 ITPR2 DOT1L PRC1 PPP3CC DLG4

Column: 12936_2020_3447_MOESM4_ESM.xlsx-DMF_VS_TNF-Unnamed_10
Genes (42): PGF CBL PPP3CC ARPC5L TGFB2 CD40 SOCS4 INPPL1 SYNJ1 PIK3R4 PPP2R5D LETM1 PRKCA PPP3CA PIK3R1 RGS2 ROCK1 ZFYVE9 GNAQ IL6 SRC RRAS2 GAB1 DUSP23 MAP4K5 RAF1 PIK3R3 HLA-G TAP1 LIMK1 MRAS PPP1R10 PIP4K2A LAMA5 PIK3C2B VEGFA AKT1 WNK1 PPFIA1 ENC1 CASP1 IKBKG

Column: 12936_2020_3447_MOESM4_ESM.xlsx-DMF_VS_TNF-Unnamed_11
Genes (38): IL1B MRAS PIK3CD NFKB2 PLD1 RGS3 PIK3R4 INPP5A AGT PI4KA IKBKG GAB1 IFNGR1 ARPC5L INPP5D UBE2L6 CASP1 GNAQ LIMK1 PPP3R1 CABLES1 PRKCD PIK3C2B PPP2R5A CDK5 NLRP1 SYNJ1 INHBA PARP14 PIK3R1 RRAS2 TP53 HSP90AA1 MAP3K5 RAF1 CREBBP IL6 MYL9

Column: 12936_2020_3447_MOESM4_ESM.xlsx-DMF_VS_TNF-Unnamed_12
Genes (41): ITGA2 PIK3R1 PPP3CC DNAJC9 DUSP1 INPP5A ITPR1 GAB1 PIK3CA INPP5D PIK3R4 CASP2 GNAQ ARPC5L FGF2 RAF1 CREBBP SKP2 RRAS2 ADCY3 PPP1R10 PPP2R5A IFIT1 PIK3C2B CASP8 CDK1 CXCR4 PRKCD BMP4 PLD1 MAPKAPK2 ULK1 CXCL10 EDN1 RAPGEF2 CD83 ATP2A2 PIK3CD DUSP23 MRAS NFKB2

Column: 12936_2020_3447_MOESM4_ESM.xlsx-DMF_VS_TNF-Unnamed_13
Genes (44): GAB1 SPHK1 PRKCI MRAS GNAQ CASP7 CAV1 SPRY2 GUCY1A1 TNFRSF11B PYCARD PPP1R10 PIK3C2B PTPN11 ITGA2 PPP2R5A LIMK1 PIK3R1 ATF1 PGF STAT1 MYL9 GSR IRAK3 FBXO5 PIK3CD HLA-F ARHGAP24 ITPR1 TLR3 DUSP14 RAF1 CREBBP ADD3 INPPL1 PPFIA1 PRKCA PIK3CA PIK3R4 SMAD1 ANKFY1 ARHGEF17 IKBKG ARPC5L

Column: 12936_2020_3447_MOESM4_ESM.xlsx-DMF_VS_TNF-Unnamed_14
Genes (40): PIK3C2B PIK3R4 CDK5 NLRP3 PPP3R1 CREBBP ADCY3 INPP5D DUSP1 PTGS2 PPFIA1 PIK3CD PRKCA PLA2G4C BCAR3 NFAT5 GAB1 ISG15 VCAM1 IL1R1 PIK3R1 PLD1 TGFB2 PRKCD TGIF1 CDC25B RPS6KA2 GNAQ PTPN11 PIK3CA PARP12 EXOC6 PGF CAT UBE2C PPP2R5A PPP2CB RAF1 CSNK2A2 DUSP23

Column: 12936_2020_3447_MOESM4_ESM.xlsx-DMF_VS_TNF-Unnamed_15
Genes (40): PPP2R5A CREBBP STAT1 TNS3 PRKCA LIMK1 HLA-A DUSP14 PIK3CD H3C3 PTPN11 TLR3 EGR1 TEK UBE2Q1 LIFR PRKCD MAP4K4 PIK3C2B GSTM2 CASP1 GAB1 CREM ITPR1 CCN2 RAP2B STAT5A MX1 ROCK1 GIT1 PIK3CA INPP5D MAP3K8 PPP2R5D MAPKAPK2 PPP2CB DNM2 ADCY3 PIK3R1 GNAQ

Column: 12936_2020_3447_MOESM4_ESM.xlsx-DMF_VS_TNF-Unnamed_16
Genes (38): ITPR1 NFKB2 CREBBP PIK3CD PPP1R10 TP53 GSK3A PIK3R1 UBE2K SIRPA ROCK1 DNAJA4 DUSP1 DUSP23 CASP10 PTPN11 ACVR1 PRKCI TPM1 NFAT5 CXCL3 DLG4 SCD GNAQ SAV1 EFNA5 PDE5A STAT5A PIK3CA SOCS1 IKBKG PIK3C2B PLA2G4C GAB1 CLIP1 PPP2R5D CDKN1A CDH11

Column: 12936_2020_3447_MOESM4_ESM.xlsx-DMF_VS_TNF-Unnamed_17
Genes (37): PIK3R3 PIK3R1 ARPC5L IL1R1 PPP2R5A NFKB1 PTPN11 ITPR1 SPRY1 PIK3CD GNAQ PSMB8 ICAM1 SYNJ1 CDH13 PPP2CB STAT1 TRIO FOSL1 PLA2G4C TNS3 CDC42EP2 IL34 ARF6 MET HDAC9 PRKCD CLIP1 PLCB1 PRKCA NFKB2 PTGS2 RAP2B GAB1 PIK3CA UBE2A PRKCI

Column: 12936_2020_3447_MOESM4_ESM.xlsx-DMF_VS_TNF-Unnamed_18
Genes (36): NFKB1 GNAQ RND3 DUSP14 EGFR GIT1 PRKCA ITPR1 IKBKG RGS3 CAV1 PIK3R1 PIK3CA PIK3R3 DNAJB1 ADCY3 PLA2G4C MEF2A ROCK1 PIK3CD HDAC9 RGS2 STAT1 EDN1 DUSP1 PRKCD SYNJ1 PLCB1 DGKZ CHUK PTPN11 SIRPA PRKCI HSP90AA1 IL1A MAP3K3

Column: 12936_2020_3447_MOESM4_ESM.xlsx-DMF_VS_TNF-Unnamed_19
Genes (34): PTPN11 PRKCA RND3 PIK3CD ITPR1 RPS6KA2 PIK3R3 RRAS2 MAP3K5 PLTP PTPRM SYNJ1 HSP90AA1 NFKB1 MAP3K3 ROCK1 RAF1 HLA-B CBL GNAQ GIT1 ARHGEF17 STAT5A SRC STAT1 NFKB2 PRKCD CSF1 PPP3R1 PRKCI INPP5D MEF2A PIK3CA ADCY3

Column: 12936_2020_3447_MOESM4_ESM.xlsx-DMF_VS_TNF-Unnamed_20
Genes (34): SOD2 DIAPH3 PIK3R3 FGF16 PLCB1 TNS3 MET PIK3R4 PIK3CD IL1A PTPN11 MAP3K1 PRKCI INPP5F RAF1 DUSP14 PTPRM RRAS2 ROCK1 PIK3CA TNFRSF1B CXCR4 PRKCD EDC3 CXCL1 APOL1 CHUK CASP3 TIAM2 RPS6KA2 VEGFC PRKCA RND3 STAT5A

Column: 12936_2020_3447_MOESM4_ESM.xlsx-DMF_VS_TNF-Unnamed_21
Genes (33): TNFRSF21 PIK3CA CASP2 MAP3K3 PLCB1 PRKCD PRKCA PDGFA PIK3R3 PPP2CB HSPB8 ITPR1 SHE CASP3 MAP3K1 GABBR2 CSF2RB PPP3CA RRAS2 CREBBP NFKB1 PIK3CD PRKCI ERRFI1 ADCY3 WASF2 MET MAP3K5 VEGFC INPP5F ROCK1 PIK3R4 PTPN11

Column: 12936_2020_3447_MOESM4_ESM.xlsx-DMF_VS_TNF-Unnamed_22
Genes (35): IRAK2 SOD1 RND3 PPP2R5D RRAS2 MET NFKB2 PRKCA PPP3R1 PIK3C2B PIK3R3 MAP3K8 PPP3CA PPIP5K2 VEGFA PIP4K2A HSP90AA1 PTPN11 CREBBP DUSP4 F2RL2 PIK3CD RAF1 EGFR MAP3K5 PDGFA PIK3R4 SIRPA CASP4 BCL2L1 PIK3CA ARF6 PRKCI ARHGAP5 SRC

Column: 12936_2020_3447_MOESM4_ESM.xlsx-DMF_VS_TNF-Unnamed_23
Genes (28): ITPKB CD44 RAF1 PIK3C2B SYNJ1 ROCK1 TNFRSF10A ITPR1 CASP7 PIK3CA FAS STYX RRAS2 CREBBP PDGFA NRP1 PIK3R3 PRKCA SOCS1 IRAK2 NFKB1 PIK3R4 CASP2 VEGFC CDH11 PRKCI PLCB1 CASP3

Column: 12936_2020_3447_MOESM4_ESM.xlsx-DMF_VS_TNF-Unnamed_24
Genes (27): RRAS2 EFNA1 PRKCI RND3 PRKCA PARP1 SYNJ1 SRC RPS6KA3 MGST1 PIP4K2A RAF1 TNS3 PPP3CA EGFR PIK3C2B PLCB1 VEGFA F2RL2 NFKB1 PTPN11 ITPR1 MEF2A PIK3R4 HLA-B DUSP5 CASP4

Column: 12936_2020_3447_MOESM4_ESM.xlsx-DMF_VS_TNF-Unnamed_25
Genes (28): CREBBP PIK3R3 PDGFA PPP3CA MAFF CASP10 CDH13 CDK2 PI4KA CHUK ZC3HAV1 RAF1 IL3RA PIK3R4 FAS PPP2R5D PRKCD AGT RPS6KA3 PRKCI HSP90AA1 MET VEGFC PIK3C2B PTPN11 SRC RND3 CDC25B

Column: 12936_2020_3447_MOESM4_ESM.xlsx-DMF_VS_TNF-Unnamed_26
Genes (23): MYL9 SIRPA PIK3R4 PIK3C2B NFKB1 IKBKE MAP3K3 AGT NFKB2 VEGFC TNFSF10 CASP7 HBEGF PTPRM PRKCI DNAJB5 NUDT4 CAV1 PIK3R3 SRC ACVR1 RRAS2 PRKCD

Column: 12936_2020_3447_MOESM4_ESM.xlsx-DMF_VS_TNF-Unnamed_27
Genes (18): FGF2 HACD2 CASP8 CD200 F2RL2 MAP3K1 PRKCD RAF1 CASP3 PPP3R1 PPP3CA SOD2 MAP4K4 PIK3R3 SYNJ1 PRKCA PIK3C2B CAV1

Column: 12936_2020_3447_MOESM4_ESM.xlsx-DMF_VS_TNF-Unnamed_28
Genes (20): PRKCD SGPP2 NCKAP1 PRKCA HMOX1 ARF6 DNM2 PIK3R4 INPP5A INPP5F EGR1 MYL9 IKBKE RAF1 FAS PPP3R1 MAP3K1 MYH10 RRAS2 EGFR

Column: 12936_2020_3447_MOESM4_ESM.xlsx-DMF_VS_TNF-Unnamed_29
Genes (19): PDGFA NFKB1 PTGS2 SHE PIK3C2B CASP3 PRKCD MYL9 PRKCA PLCB1 PLA2G4C PPP2R5D CDC25B STAT6 MAP3K1 PIK3R4 JUN NFKB2 CASP8

Column: 12936_2020_3447_MOESM4_ESM.xlsx-DMF_VS_TNF-Unnamed_30
Genes (14): GLUL NFKB2 MAP3K1 PIK3C2B PPP3CA IKBKE EGFR RAF1 EPHX1 PRKCA CASP8 PRKCD SRC PIP4K2A

Column: 12936_2020_3447_MOESM4_ESM.xlsx-DMF_VS_TNF-Unnamed_31
Genes (14): SRC ELF4 PRKCD MEF2A DNAJB9 PRKCA HMOX1 MYL9 AKT1 FGF16 PPP3CA PIK3R4 RPS6KA2 CHUK

Column: 12936_2020_3447_MOESM4_ESM.xlsx-DMF_VS_TNF-Unnamed_32
Genes (12): ELK3 JUNB PPP3R1 MYD88 IKBKE ANGPT2 DIAPH3 PPP2R5D PTPRM CASP1 NFKB2 PIP4K2A

Column: 12936_2020_3447_MOESM4_ESM.xlsx-DMF_VS_TNF-Unnamed_33
Genes (11): PIK3R3 IL6R PRKCA GRK2 EIF3F PIK3C2B PDGFA PI4KA JUN ETS1 PRKCD

Column: 12936_2020_3447_MOESM4_ESM.xlsx-DMF_VS_TNF-Unnamed_34
Genes (11): NCKAP1 PRKCA NFKB2 INPP5F MEF2A PRKCD HMOX1 RRAS2 IL6 STYX DNAJA1

Column: 12936_2020_3447_MOESM4_ESM.xlsx-DMF_VS_TNF-Unnamed_35
Genes (9): VEGFA PLA2G4C AKT1 CDC42EP1 PIK3R4 TGM2 DUSP5 GAB1 HTR2B

Column: 12936_2020_3447_MOESM4_ESM.xlsx-DMF_VS_TNF-Unnamed_36
Genes (8): PPP3R1 PIK3C2B PIK3R1 RAF1 CDC42EP2 PI4K2A MAFK PRKCD

Column: 12936_2020_3447_MOESM4_ESM.xlsx-DMF_VS_TNF-Unnamed_37
Genes (7): PRKCA DIAPH3 PIK3R4 PPP3CA PPP2R5D DNAJC4 CD40

Column: 12936_2020_3447_MOESM4_ESM.xlsx-DMF_VS_TNF-Unnamed_38
Genes (7): RAB11FIP2 PTGS2 NUDT4 GAB1 RGS4 PPP3CC PIP4K2A

Column: 12936_2020_3447_MOESM4_ESM.xlsx-DMF_VS_TNF-Unnamed_39
Genes (7): NQO1 PI4KA IKBKE CASP3 HACD2 IRAK3 PIK3C2B

Column: 12936_2020_3447_MOESM4_ESM.xlsx-DMF_VS_TNF-Unnamed_40
Genes (6): PIK3R1 STYX VCAM1 MYL9 SGPP2 CASP8

Column: 12936_2020_3447_MOESM4_ESM.xlsx-DMF_VS_TNF-Unnamed_41
Genes (5): PIK3CA CX3CL1 CDC25B HMOX1 DUSP5

Column: 12936_2020_Article_3447.nxml--Gene_symbol
Caption: determine the effect of DMF treatment on activated cells, HBMVEC were pretreated with DMF (**1**)  Differentially expressed HBMVEC transcripts in DMF pretreated TNF activated compared to TNF activated cellsSTC1SRXN1RGCCHMOX1NID2OSGIN1SLC16A6AHRCCRL2CLDN14VCAM1TNFAIP6SELEIL18R1OAS1ICAM1LTBNALCNIL-6IL1R1
Genes (20): VCAM1 IL1R1 OSGIN1 CCRL2 IL18R1 SRXN1 STC1 OAS1 SELE IL6 SLC16A6 TNFAIP6 RGCC AHR ICAM1 LTB HMOX1 NID2 NALCN CLDN14

Column: 12936_2020_3447_MOESM2_ESM.xlsx-TNF_v_Media_pathways-Unnamed_4
Caption: HBMVEC compared to media alone, altered the expression of 514 genes (fold change > **2**)  Additional file 2. Differentially expressed pathways in TNF treated HBMVEC compared to media treatment. HBMVEC incubated with TNF (10 ng/ml) or media alone for 6 h. Total RNA was extracted, reverse-transcribed, amplified and hybridized to a microarray. Gene expression profiles were generated using a robust multi-array average algorithm followed by quantile normalization and batch correction. Data represents three independent experiments, each done in triplicate. 41 Ingenuity Canonical Pathways were significantly differentially expressed with p value calculated by a right tailed Fisher’s exact test. (p < 0.01, Z score at least 2 SD above the mean)
Genes (16): KIF23 BIRC2 TGFB3 JUN DUSP10 GNAI1 GTF2B TJP2 KAT2B RFC3 NFKB2 FGFR1 PRKCE IRF1 NFKB1 ADAM17

Column: 12936_2020_3447_MOESM2_ESM.xlsx-TNF_v_Media_pathways-Unnamed_5
Genes (25): OAS1 LGALS9 PSEN2 GNAI1 IRF1 FGFR1 FANCB CCNA1 BCL2L11 JUN SMC1A EFNB1 S1PR2 UBE2S AKT3 CCL7 PPP2R3A PRKCE PLA2G4C NFKB1 KAT2B CFB TOP2A HTR1B MAPK14

Column: 12936_2020_3447_MOESM2_ESM.xlsx-TNF_v_Media_pathways-Unnamed_6
Genes (26): ESPL1 ATF4 LRP5 FRMD6 JAG1 NFKB1 FGFR1 CDKN2C TAB2 TANK PRKCD IL1B SMPD2 MAPK14 PIK3R3 TLR4 NFATC2 CSF2 GNAI1 PRKAB1 RSPO3 BRCA1 SMARCA2 IRF9 PFKFB3 SMAD6

Column: 12936_2020_3447_MOESM2_ESM.xlsx-TNF_v_Media_pathways-Unnamed_7
Genes (27): CREB3 CD40 CTHRC1 PRKCD IFNGR2 INPP5F RRAS2 CSF2 AKT3 MAP2K1 GNAQ PRC1 NFKB1 MAPK14 BCL3 CDK2 TIFA AURKA FAAP24 SLC2A3 CD44 PDE5A C3 PML HEY2 TIMM17A IL1B

Column: 12936_2020_3447_MOESM2_ESM.xlsx-TNF_v_Media_pathways-Unnamed_8
Genes (34): VEGFA CSF2RB NOTCH2 MAPK14 MAX INHBA MAP2K1 GNA13 AKT3 SMPD2 PAK1 NDRG1 TRAF3IP2 CDKN2A C3 TGFB2 IFIT3 BARD1 NR3C1 PPP2R3A PPM1B PIK3R3 CSF2 IL1B HMGCR PDGFB NFKBIE RRAS2 WNT5A CXCL10 PPP2R5C HES1 IL6 BIRC3

Column: 12936_2020_3447_MOESM2_ESM.xlsx-TNF_v_Media_pathways-Unnamed_9
Genes (32): AKT3 ITGA2 CAB39 CCNB2 LASP1 TRIB3 RRAS2 H1-4 TLR4 UBE2Z ABCG1 CXCL10 IRAK3 TGFB2 PTGS2 PTPN2 CXCR4 PRKACB PPP1R10 MRE11 MAML2 IL6 SLC2A14 TAB2 CDKN2A NFKBIE FZD4 SMAD7 NFKBIA NFATC2 CDC20 IFNGR2

Column: 12936_2020_3447_MOESM2_ESM.xlsx-TNF_v_Media_pathways-Unnamed_10
Genes (31): APAF1 PCYOX1 MAP2K1 CD40 PPP2R3A NBN CCNB2 RPS6KA5 CAMK4 PIK3C2B MAP2K4 PPP2R5A PRKD1 PDE7A PIK3R3 NFKBIE IFNGR2 HEY1 IL6 SMAD3 TAP1 PFKFB3 NFKBIB IFNGR1 STAT5A WEE1 BIRC3 SLC2A1 PRKCD MAP3K11 VANGL1

Column: 12936_2020_3447_MOESM2_ESM.xlsx-TNF_v_Media_pathways-Unnamed_11
Genes (31): JAG2 IFNAR1 RRAS2 HMGCR PIK3C2B NOX4 PLD1 CREB3 HADH LATS2 MAP2K1 UBE2T SELE IL1R1 CAMK4 KIF11 JUND MAP2K3 ITGB8 NFKBIA RELA CXCL8 CEBPB TSLP NFKBIE CCNB2 PRKD1 ATG4C BORA CDKN2A E2F4

Column: 12936_2020_3447_MOESM2_ESM.xlsx-TNF_v_Media_pathways-Unnamed_12
Genes (31): NFKB2 MAP2K1 PDE7B CAMK4 S1PR1 PIK3C2B TP53INP1 RELA PMEPA1 SMARCA2 NFKBIA GABRE WEE1 PIK3CG FAT4 PRKACB NR1H2 MAP2K4 CREB3 BAK1 SUV39H1 CXCL8 IL6 PLD1 UBE2C CDC25C NOTCH2 IL1R1 TOPBP1 IRAK3 MXD1

Column: 12936_2020_3447_MOESM2_ESM.xlsx-TNF_v_Media_pathways-Unnamed_13
Genes (31): SMC3 MAP2K4 MAP2K3 PRKAB1 RELA E2F8 GNAQ PRKACB CDKN1A PIK3R3 PPP2R5C NFKBIA IRAK3 SPHK1 SMAD5 NFKBIB PPID PSEN1 TNFAIP3 NFKB2 ATF3 IL1R1 SKP2 IL6 MAP2K1 VCAM1 FZD8 SMURF1 PCNA RGS2 NOS3

Column: 12936_2020_3447_MOESM2_ESM.xlsx-TNF_v_Media_pathways-Unnamed_14
Genes (32): VCAM1 TLR4 RELA NFKBIE PRKD1 CDC25C TNFRSF11B PPP2R3A PPP2R5C IFNGR1 PRKAR1A CD40 CDKN1A NFKBIB TGFB3 IL1B TNFRSF10B PIK3CG MAP2K4 HMOX1 E2F4 FZD6 SMAD1 IRAK2 PDE3A MAP2K3 IL1R1 CSK NFKB1 CXCL6 THEM4 NOS3

Column: 12936_2020_3447_MOESM2_ESM.xlsx-TNF_v_Media_pathways-Unnamed_15
Genes (31): PPP2R5C NCOR1 CD83 AKAP11 MAP3K1 RBL1 JUNB IL1R1 RHOG CXCL1 IFNAR1 MAP2K1 RELA NFKB1 PRKACB GNL3 NCK1 CXCL10 PIK3R3 NFKB2 GABARAPL2 TGFB3 RRAS2 ATF4 IFIT1 PPP2R5A TLR4 MAP2K3 SMAD3 NFKBIA CKS2

Column: 12936_2020_3447_MOESM2_ESM.xlsx-TNF_v_Media_pathways-Unnamed_16
Genes (30): IFNGR1 RFC4 RPS6KA5 PTGS2 HIPK2 HES1 IL1B ACTG2 GRINA TNFRSF11B TLR4 E2F8 NFKB1 NFKBIB PIK3R3 SKP2 DUSP4 IFI35 TGFB2 NOTCH2 JAG1 TOPBP1 FLT1 NFKB2 PRICKLE1 HSPA5 RELA PPP2R5C NLRP3 CDC7

Column: 12936_2020_3447_MOESM2_ESM.xlsx-TNF_v_Media_pathways-Unnamed_17
Genes (33): RAD21 SUV39H1 DRAM1 IL1R1 IFNGR1 MX1 CKS1B RPS6KA5 TGFB2 PLA2G4C S1PR1 RHOT1 PIK3CG GNAQ BIRC5 BRCA1 IL1B ZFYVE9 TRAF1 TEAD1 ATF4 AGO2 NCOA2 MAP2K3 IL18RAP ULK1 TGFBR3 TLR4 STAT5A RELA PPP1R10 SLC2A1 PIK3R3

Column: 12936_2020_3447_MOESM2_ESM.xlsx-TNF_v_Media_pathways-Unnamed_18
Genes (29): STAT5A NFKB2 IL1B FANCL IRAK2 NCOR1 RPS6KA2 PRKCD IKBKE SKP2 NFKBIB PIK3CG SAV1 TGFB2 MAP2K3 CCL2 SMAD9 RRAS2 FICD IL1R1 SLK NR1H2 MEF2C NFATC3 CCNB1 PPP2R5A ATF5 SNAI2 NAPEPLD

Column: 12936_2020_3447_MOESM2_ESM.xlsx-TNF_v_Media_pathways-Unnamed_19
Genes (25): IRAK2 MAP2K4 CDK1 VEGFA CKAP5 PRKCE NFKB2 MAP3K8 PLA2G4C WARS1 HLTF PIK3C2B PTGS2 IFNGR1 MAPK6 CXCL3 PPP2R5A ATF4 RRAS2 CREB3 IL1A CDKN1A PALM2AKAP2 KAT7 BMPR2

Column: 12936_2020_3447_MOESM2_ESM.xlsx-TNF_v_Media_pathways-Unnamed_20
Genes (29): HTR1D TGFBR2 SKI CDKN1A STAT5A JAG2 PLK4 IL18RAP CCNA2 RPS6KA2 CCL2 HLA-A WRN NFKBIB HMOX1 EIF2AK3 PLCL1 FANCM MAP3K8 TNFRSF11B ICAM1 HDAC9 MAP3K1 TRAF3 PLK1 PIK3C2B HBEGF IKBKE RHOT1

Column: 12936_2020_3447_MOESM2_ESM.xlsx-TNF_v_Media_pathways-Unnamed_21
Genes (26): PSEN2 ACTG2 CCL2 RHOT1 CDC25B IL1A CAMK4 NFKBIB CXCL8 NR2F1 PTGS2 SMARCC2 PIK3CG RELA PLK2 PPP2R5A BRCA1 IL34 CREB3 TGFB3 MAP2K3 TGFBR2 CXCL1 NFKB1 ATF4 CDK6

Column: 12936_2020_3447_MOESM2_ESM.xlsx-TNF_v_Media_pathways-Unnamed_22
Genes (24): BMPR2 OSMR RELA MAP2K4 PIK3R3 APOL1 PNPLA8 RPS6KA2 PRKAR1A FZR1 MAPK6 NFKB1 SMAD5 IL1A CXCL5 CHEK1 NFKBIB HDAC9 POLR3D HLA-B LIMK2 BRIP1 NCOR1 CAMKK2

Column: 12936_2020_3447_MOESM2_ESM.xlsx-TNF_v_Media_pathways-Unnamed_23
Genes (20): ADORA2B MAP2K4 CXCL8 MAP3K1 BLM CDKN1A JMY MAP1LC3B NCOR1 MAP2K3 TGFBR2 PRKCE PLCL1 CCNB1 PIK3CG NOS3 ICAM1 NRIP1 PIK3R3 IL1B

Column: 12936_2020_3447_MOESM2_ESM.xlsx-TNF_v_Media_pathways-Unnamed_24
Genes (22): NFKB1 PIK3R3 PLTP IL1B CDK2 RFC1 CDK1 RELA SYNJ2 IKBKE KDR SMAD1 IRAK2 MAP3K8 IL18RAP MAP2K6 CERK RRAS2 NFKB2 TNFSF4 PDE8A PLA2R1

Column: 12936_2020_3447_MOESM2_ESM.xlsx-TNF_v_Media_pathways-Unnamed_25
Genes (21): MAP3K4 PIK3R3 RRAS2 TGFBR3 NFIL3 IL1A BIRC5 MAP2K6 NOS3 ATF4 TNFRSF11B FANCD2 TGIF1 PIK3C2B IKBKE S1PR1 HLA-A APOL1 PLA2G4C FBXO5 AGTRAP

Column: 12936_2020_3447_MOESM2_ESM.xlsx-TNF_v_Media_pathways-Unnamed_26
Genes (17): TGFB2 SERPINE1 PSEN2 MAP2K6 IKBKE PLK1 NAPEPLD MAP3K11 IL18R1 NFKB2 VEGFA PIK3C2B RFC5 FOXO3 SOD2 TNFAIP6 HLTF

Column: 12936_2020_3447_MOESM2_ESM.xlsx-TNF_v_Media_pathways-Unnamed_27
Genes (16): SOD2 MEF2A BMPR2 PSEN1 STAT6 ARID2 SLC2A1 CASP6 MEF2C NOLC1 CDC25B PIK3C2B PKIG IKBKE TFE3 MAP2K4

Column: 12936_2020_3447_MOESM2_ESM.xlsx-TNF_v_Media_pathways-Unnamed_28
Genes (15): PIK3CG CEBPB NOX4 LIF FANCA DUSP6 TGFBR2 PRKAR1A CDC25B HLA-B MAP2K6 MAP2K4 SMARCC2 BPGM PCYOX1

Column: 12936_2020_3447_MOESM2_ESM.xlsx-TNF_v_Media_pathways-Unnamed_29
Genes (13): IL18RAP PPP1R13B PLAT TICAM2 PRKAR1A ACVR1 BRCA2 HMOX1 NAMPT ICAM1 RGS4 NR3C1 RELA

Column: 12936_2020_3447_MOESM2_ESM.xlsx-TNF_v_Media_pathways-Unnamed_30
Genes (10): PIK3CG CASP3 IL1A HIPK2 RAD51 NFKB2 ACVR1 CXCL8 MAP3K1 SIRT3

Column: 12936_2020_3447_MOESM2_ESM.xlsx-TNF_v_Media_pathways-Unnamed_31
Genes (10): MAP2K6 RHOG PRKAA2 ARID1A PMAIP1 BMPR2 CEBPB ATF4 RELA HLA-C

Column: 12936_2020_3447_MOESM2_ESM.xlsx-TNF_v_Media_pathways-Unnamed_32
Genes (10): CHEK1 PIK3CG ARID2 NFKB2 IKBKE TUBA4A MSH2 HLA-B IL1A TGFBR2

Column: 12936_2020_3447_MOESM2_ESM.xlsx-TNF_v_Media_pathways-Unnamed_33
Genes (8): PLK1 TNFRSF11B DUSP6 RHOG SERPINE1 MAP2K4 ACVR1 PRKAA2

Column: 12936_2020_3447_MOESM2_ESM.xlsx-TNF_v_Media_pathways-Unnamed_34
Genes (8): IL18RAP NFKB2 CCNA2 CD200 MAP2K6 POLR1C PRKCD CHEK1

Column: 12936_2020_3447_MOESM2_ESM.xlsx-TNF_v_Media_pathways-Unnamed_35
Genes (8): TNFRSF11B IKBKE PRKAA2 FOXO3 PPIF MAP2K4 SERPIND1 NAPEPLD

Column: 12936_2020_3447_MOESM2_ESM.xlsx-TNF_v_Media_pathways-Unnamed_36
Genes (8): NR2F1 JUN MAP3K1 HAT1 ARID1A MAP2K4 IKBKE XPC

Column: 12936_2020_3447_MOESM2_ESM.xlsx-TNF_v_Media_pathways-Unnamed_37
Genes (6): FOXO3 PRKAB2 MAP2K4 RHOB MAP2K6 CXCL12

Column: 12936_2020_3447_MOESM2_ESM.xlsx-TNF_v_Media_pathways-Unnamed_38
Genes (6): PRKD1 MAPK14 PTGS2 H1-0 ACVR1 RHOB

Column: 12936_2020_3447_MOESM2_ESM.xlsx-TNF_v_Media_pathways-Unnamed_39
Genes (6): PRKD1 RARB PRKAB2 AKT3 MAP3K4 CCL2

Column: 12936_2020_3447_MOESM2_ESM.xlsx-TNF_v_Media_pathways-Unnamed_40
Genes (5): IKBKE RHOF IL6 ICAM1 IL1A
